Gene lists read by software from the paper's tables and supplementary files (Rummagene). Names were converted to human gene symbols, whatever the organism studied; row order is not kept.

Genes (22): ALPL, ARF4, EGF, FKBP1A, FOXP1, GPHN, HHEX, HTT, IHH, LRP1B, MNX1, PARD3, PGR, POU6F2, RAB40B, RANBP9, RASSF3, SEMA3C, SMAD5, SPECC1, TCF4, TNK1
Column: 1472-6750-11-28.nxml--Targeted_Cancer_Gene
Caption: distance of a cancer-related gene. The frequency of targeting to sites within either a **4**  A list of cancer-related genes targeted by iggyback or Tol2GPHNHHEXPOU6F2ARF4SMAD5SPECC1RAB40BTCF4TNK1SEMA3CALPLPARD3PGRRASSF3HDLRP1BHLXB9IHHFKBP1AFOXP1RANBP9EGF

Paper: PMC3078864
